Paper: PMC12445662
Source: Rummagene, which extracts columns of genes from supplementary tables. Genes are given as human symbols even where the study used another organism, and not in the table's order.

Column: gkaf905_supplemental_file.pdf-9-ACA; gkaf905_supplemental_file.pdf-9-ACA_1; gkaf905_supplemental_file.pdf-9-ACA_2; gkaf905_supplemental_file.pdf-9-ACA_3
Genes (6): DOCK11 FBN2 FLVCR2 GCA GCG GUCY2C
